Paper: PMC7919097
Gene lists read by software from the paper's tables and supplementary files (Rummagene). Names were converted to human gene symbols, whatever the organism studied; row order is not kept.

Column: 13046_2021_1863_MOESM2_ESM.xlsx-Statistics_3_replicates-Unnamed_2
Caption: We further focused on SNRPD2, SNRPD3 and NHP2L**1**  Additional file 2
Genes (907): AAR2 AATF ABCF1 ABCF2 ACIN1 ACTN1 ACTN4 ADAR ADNP AFG2A AFG2B AHCTF1 AHCY AHDC1 AHNAK AIMP2 AKAP17A AKAP8 AKAP8L ALKBH5 ALYREF ANXA1 ANXA10 ANXA5 AP1M1 AP2A1 AP2M1 AP3B1 AP3D1 APOBEC3B APOBEC3C AQR ARCN1 ARF4 ARHGEF2 ARL1 ASCC2 ASCC3 ASPH ATAD2 ATAD3A ATP5F1A ATP5F1B ATP5F1C ATRX AURKB BANF1 BAZ1A BAZ1B BAZ2A BCAS2 BCLAF1 BIRC5 BMS1 BOLA2 BOP1 BRIX1 BST2 BUB3 BUD23 BUD31 BYSL C11orf98 C1QBP C1orf35 C8orf33 CACTIN CACYBP CAD CALR CALU CAMK2D CANX CAP1 CAPNS1 CAPRIN1 CAPZA1 CAPZA2 CAPZB CARS1 CAV1 CAVIN1 CBX1 CBX3 CBX5 CCAR2 CCDC12 CCDC71L CCDC86 CCDC9 CCDC9B CCNL1 CCT2 CCT3 CCT4 CCT5 CCT6A CCT8 CD2BP2 CD44 CDC40 CDC5L CDCA8 CEBPZ CENPA CENPC CEP78 CFAP20 CFL1 CGAS CHAF1A CHD1 CHD2 CHD3 CHD4 CHERP CHLSN CHTOP CIRBP CKAP4 CLASRP CLK1 CLK2 CLK3 CLK4 CLNS1A CLTA CLTC CMSS1 CNN3 COIL COL6A1 COL6A2 COL6A3 COL8A1 COPA COPB1 COPB2 COPE COPG1 CPT1A CRKL CRNKL1 CSDE1 CSE1L CSNK2A2 CSRP2 CSTB CTCF CTNNA1 CTPS1 CTR9 CUL4B CWC15 CWC22 DAP3 DDB1 DDOST DDX1 DDX10 DDX17 DDX18 DDX20 DDX21 DDX23 DDX24 DDX27 DDX31 DDX39A DDX39B DDX41 DDX46 DDX47 DDX5 DDX50 DDX52 DDX54 DDX55 DDX56 DDX6 DERL1 DHX15 DHX30 DHX35 DHX36 DHX37 DHX38 DHX57 DHX8 DHX9 DIMT1 DKC1 DNAJA1 DNAJA3 DNAJC10 DNAJC21 DNAJC9 DNMT1 DNTTIP2 DOCK7 DPM1 DPYSL2 DPYSL3 DSP DSTN DYNC1H1 EBNA1BP2 EEF1B2 EEF1D EEF1G EEF2 EFTUD2 EHD2 EIF2AK2 EIF2S1 EIF3A EIF3B EIF3D EIF3E EIF3F EIF3G EIF3H EIF3I EIF3K EIF3L EIF3M EIF4A3 EIF4B EIF4G1 EIF5A EIF5B EIF6 ELAVL1 ELOA EMD EMG1 ENO1 EPB41L2 EPRS1 ERAL1 ERH ERLIN2 ERP44 ESS2 EXOSC10 FABP5 FAM111A FAM111B FAM120A FARSA FASN FAU FBL FLII FLNA FLNB FLNC FLOT1 FMR1 FN1 FN3KRP FNDC3B FSCN1 FTSJ3 FXR1 FYTTD1 G3BP1 G3BP2 G6PD GANAB GAPDH GAR1 GART GCLM GEMIN2 GEMIN4 GEMIN6 GEMIN7 GEMIN8 GGCT GLRX3 GLYR1 GMPS GNAS GNL2 GNL3 GPATCH1 GPATCH4 GPATCH8 GPC1 GPX4 GRWD1 GTPBP4 H1-0 H1-10 H1-2 H1-3 H1-6 H2BC1 H3-7 H3C1 H4C1 HADHA HASPIN HDAC1 HDAC2 HDGFL2 HDLBP HEATR1 HERC2 HERC4 HNRNPA0 HNRNPA2B1 HNRNPA3 HNRNPAB HNRNPC HNRNPD HNRNPDL HNRNPF HNRNPH1 HNRNPH2 HNRNPH3 HNRNPK HNRNPL HNRNPM HNRNPR HNRNPU HNRNPUL1 HP1BP3 HPRT1 HSD17B10 HSP90AA1 HSP90AB1 HSP90B1 HSPA5 HSPA8 HSPA9 HSPB1 HSPB6 HSPD1 HSPH1 IARS1 IFI16 IFRD1 IFRD2 IK ILF2 ILF3 IMP3 IMPDH2 INCENP IPO5 IPO7 IPO9 IQGAP1 ISY1 IWS1 JUP KAT7 KDM2A KHDRBS1 KHSRP KIF20A KIF23 KIF2C KPNA1 KPNA2 KPNA4 KPNB1 KRI1 KRR1 KRT2 LANCL2 LARP1 LARP4 LARP4B LARP7 LAS1L LDHA LEO1 LGALS1 LIG3 LIMA1 LLPH LMNA LMNB1 LRRC59 LSG1 LSM10 LSM11 LTV1 LUC7L2 LUC7L3 LYAR LYPLA2 MACF1 MACROH2A1 MAGEC2 MAGOHB MAK16 MAP1B MAP7D1 MAPK1 MAT2A MATR3 MCM3 MCM5 MCM7 MDC1 MEPCE MFAP1 MKI67 MOCS2 MOV10 MPHOSPH10 MPHOSPH8 MRPL11 MRPL13 MRPL15 MRPL17 MRPL18 MRPL19 MRPL23 MRPL24 MRPL37 MRPL38 MRPL39 MRPL4 MRPL41 MRPL44 MRPL47 MRPL49 MRPL50 MRPL58 MRPL9 MRPS10 MRPS11 MRPS14 MRPS15 MRPS16 MRPS18B MRPS2 MRPS21 MRPS22 MRPS23 MRPS24 MRPS25 MRPS26 MRPS27 MRPS28 MRPS30 MRPS31 MRPS33 MRPS34 MRPS35 MRPS5 MRPS6 MRPS7 MRPS9 MRTO4 MSH6 MSN MTA1 MTA2 MTREX MVP MYADM MYBBP1A MYH9 MYL6 MYO1B MYO1C MYO5A MYOF NACA NAGK NAP1L1 NAP1L4 NAT10 NCBP1 NCBP3 NCLN NCOA5 NFIC NGDN NHP2 NIFK NIP7 NKAP NKRF NKTR NOB1 NOC3L NOC4L NOL10 NOL11 NOL12 NOL6 NOL7 NOL9 NOLC1 NONO NOP14 NOP16 NOP2 NOP53 NOP56 NOP58 NPM1 NRG1 NRP1 NSA2 NSD2 NUCKS1 NUCLEOLIN NUDC NUMA1 NUP133 NUP155 OASL OPA1 P4HB PABPC1 PABPC4 PABPN1 PAF1 PAICS PAK1IP1 PARK7 PARP1 PARP2 PCBP1 PCBP2 PCMT1 PDCD11 PDCD6 PDCD6IP PDIA3 PDIA6 PDLIM5 PEF1 PES1 PFKP PFN1 PFN2 PGAM5 PHB1 PHB2 PHF14 PHIP PHRF1 PKM PLEC PLOD1 PLRG1 PLS3 PNN PNO1 POGZ POLDIP3 POLR2A POLR2B POLR2H POLRMT POP1 PPHLN1 PPIA PPIB PPIE PPIG PPIL1 PPP1CB PPP2R1A PPP2R2A PRDX1 PRDX2 PRDX6 PRKDC PRKRA PRMT1 PRMT5 PRP4K PRPF19 PRPF3 PRPF31 PRPF38A PRPF4 PRPF6 PRPF8 PSIP1 PSMC4 PSMD2 PSME1 PSME2 PTBP1 PTCD3 PUM3 PURB PWP1 PWP2 RAB10 RACK1 RALY RAN RARS1 RBBP4 RBBP7 RBM12B RBM14 RBM15 RBM15B RBM22 RBM25 RBM28 RBM3 RBM34 RBM39 RBM6 RBM8A RBMX RBMXL1 RCC2 RCL1 RCN2 RECQL RFC1 RFC5 RIOK2 RIOX2 RNH1 RNPC3 RNPS1 RPF1 RPF2 RPL10 RPL10A RPL11 RPL12 RPL13 RPL14 RPL15 RPL18 RPL18A RPL19 RPL21 RPL22 RPL23 RPL23A RPL24 RPL26 RPL26L1 RPL27 RPL27A RPL28 RPL29 RPL3 RPL30 RPL31 RPL32 RPL34 RPL35 RPL35A RPL36 RPL36AL RPL37A RPL38 RPL4 RPL5 RPL6 RPL7 RPL7A RPL7L1 RPL8 RPL9 RPLP1 RPLP2 RPN1 RPN2 RPP25L RPP30 RPS11 RPS12 RPS13 RPS14 RPS15 RPS15A RPS17 RPS18 RPS19 RPS2 RPS20 RPS21 RPS23 RPS24 RPS25 RPS27 RPS27L RPS28 RPS29 RPS3 RPS3A RPS5 RPS6 RPS7 RPS8 RPS9 RPSA RRP1 RRP12 RRP7A RRP8 RRP9 RRS1 RSF1 RSL1D1 RTCB RTN4 RTRAF RUVBL1 S100A10 S100A6 S100A9 SAFB SAFB2 SAP18 SAP30BP SARNP SART1 SCAF1 SDC2 SDCBP SDHA SEC11A SEC23A SEC24A SEC24C SEC61A1 SEC61B SERBP1 SERPINH1 SF3A2 SF3B1 SF3B2 SF3B3 SFPQ SH3GL1 SKIC2 SKIC8 SKP1 SLC25A1 SLC25A11 SLC25A13 SLC25A3 SLC25A5 SLC25A6 SLTM SLX9 SMARCA4 SMARCA5 SMU1 SND1 SNRNP200 SNRNP35 SNRNP40 SNRNP70 SNRPA SNRPA1 SNRPC SNRPD1 SNRPD2 SNRPD3 SNRPE SNRPF SNU13 SNW1 SON SP100 SPATS2L SPEN SPTAN1 SPTBN1 SQSTM1 SRM SRP14 SRP68 SRP72 SRPK1 SRPK2 SRRM1 SRRM2 SRRT SRSF1 SRSF10 SRSF2 SRSF3 SRSF4 SRSF5 SRSF6 SRSF7 SRSF8 SRSF9 SSRP1 STAU1 STAU2 STRAP SUN2 SUPT16H SUPT5H SUPT6H SURF6 SYF2 SYNCRIP TAF15 TAGLN2 TBL3 TCP1 TEX10 TGS1 THRAP3 THY1 TJP2 TLN1 TMA16 TOE1 TOP1 TOP2A TOP2B TPM4 TRA2A TRA2B TRIM26 TRIP12 TRIP13 TRMT112 TSG101 TSLIG3A TSR1 TSSC4 TUBB TUBB3 TUBB4B TUBB6 TUFM TXN U2AF2 UBE2L6 UBTF UGDH UHRF1 UPF1 USP10 USP39 USP5 USP7 UTP14A UTP15 UTP18 UTP20 UTP23 UTP25 UTP3 UTP4 VCP VDAC1 VDAC2 VIM VIRMA WDR12 WDR3 WDR36 WDR43 WDR46 WDR55 WDR6 WDR74 WDR75 WDR76 WDR77 XAB2 XPC XPO1 XRCC5 XRCC6 XRN2 YBX1 YBX3 YLPM1 YTHDC1 YTHDC2 YWHAB YWHAE YWHAG YWHAQ YWHAZ ZBTB11 ZC3H13 ZC3H14 ZC3H18 ZC3HAV1 ZFR ZMYND11 ZNF207 ZNF280C ZNF326 ZNF622 ZNF638 ZRANB2
